Paper: PMC6491961
Gene lists read by software from the paper's tables and supplementary files (Rummagene). Names were converted to human gene symbols, whatever the organism studied; row order is not kept.

Column: mmc4.xlsx-Table_S1-Table_S1_The_gene_sets_that_represent_different_immune_signatures_and_KEGG_pathways
Caption: Supplementary material
Genes (19): HLA-A, HLA-B, HLA-C, HLA-DMA, HLA-DMB, HLA-DOA, HLA-DOB, HLA-DPA1, HLA-DPB1, HLA-DQA1, HLA-DQA2, HLA-DQB1, HLA-DQB2, HLA-DRA, HLA-DRB1, HLA-DRB5, HLA-E, HLA-F, HLA-G

Column: mmc4.xlsx-Table_S1-Unnamed_2
Caption: Supplementary material
Genes (6): GBP4, GBP5, IFNA1, IRF1, IRF2, JAK2

Column: mmc4.xlsx-Table_S1-Unnamed_3
Caption: Supplementary material
Genes (118): ACAP1, ARHGAP15, ARHGAP25, ARHGAP30, ARHGAP9, CCL5, CCR2, CCR7, CD2, CD247, CD27, CD28, CD38, CD3D, CD3E, CD3G, CD40, CD48, CD52, CD53, CD6, CD79A, CD86, CD8A, CFH, CFHR1, CLEC2D, CORO1A, CSF2RB, CST7, CYBB, DOCK11, DOCK2, DOK2, EVI2B, F5, FCRL3, FCRL5, FYB1, GIMAP4, GIMAP5, GIMAP6, GIMAP7, GLYR1, GPR171, GPR18, GPSM3, GZMK, HCLS1, HCST, ICOS, IFFO1, IKZF1, IL10RA, IL16, IL2RB, IL2RG, IL7R, INPP5D, IRF4, ITGA4, ITK, ITM2C, KLHL6, KLRD1, KLRK1, LAT, LAX1, LCK, LCP2, LILRB1, LPXN, LY9, MAL, MFNG, MPEG1, MS4A1, MS4A6A, MZB1, NCF4, NCKAP1L, NLRC3, P2RY8, PAG1, PARVG, PAX5, PIK3CD, PLAC8, PLEK, PRKCB, PRKCQ, PTPRC, PTPRCAP, PVRIG, RIPOR2, SASH3, SELL, SELPLG, SH2D1A, SIRPG, SIT1, SLAMF1, SLAMF6, SPNS1, STAT4, STK10, TARP, TBC1D10C, TBX21, TCL1A, THEMIS2, TIGIT, TNFRSF4, TRAF3IP3, TRAT1, VAMP5, XCL1, XCL2

Column: mmc4.xlsx-Table_S1-Unnamed_6
Caption: Supplementary material
Genes (68): ACSS1, ACSS2, ADH1A, ADH1B, ADH1C, ADH4, ADH5, ADH6, ADH7, ADPGK, AKR1A1, ALDH1A3, ALDH1B1, ALDH2, ALDH3A1, ALDH3A2, ALDH3B1, ALDH3B2, ALDH7A1, ALDH9A1, ALDOA, ALDOB, ALDOC, BPGM, DLAT, DLD, ENO1, ENO2, ENO3, ENO4, FBP1, FBP2, G6PC1, G6PC2, G6PC3, GALM, GAPDH, GAPDHS, GCK, GPI, HK1, HK2, HK3, HKDC1, LDHA, LDHAL6A, LDHAL6B, LDHB, LDHC, MINPP1, PCK1, PCK2, PDHA1, PDHA2, PDHB, PFKL, PFKM, PFKP, PGAM1, PGAM2, PGAM4, PGK1, PGK2, PGM1, PGM2, PKLR, PKM, TPI1

Column: mmc4.xlsx-Table_S1-Unnamed_7
Caption: Supplementary material
Genes (137): ACTB, ACTG1, AIFM1, AKT1, AKT2, AKT3, APAF1, ATF4, ATM, BAD, BAK1, BAX, BBC3, BCL2, BCL2A1, BCL2L1, BCL2L11, BID, BIRC2, BIRC3, BIRC5, CAPN1, CAPN2, CASP10, CASP12, CASP2, CASP3, CASP6, CASP7, CASP8, CASP9, CFLAR, CHUK, CSF2RB, CTSB, CTSC, CTSD, CTSF, CTSH, CTSK, CTSL, CTSO, CTSS, CTSV, CTSW, CTSZ, CYCS, DAB2IP, DAXX, DDIT3, DFFA, DFFB, DIABLO, EIF2AK3, EIF2S1, ENDOG, ERN1, FADD, FAS, FASLG, FOS, GADD45A, GADD45B, GADD45G, GZMB, HRAS, HRK, HTRA2, IKBKB, IKBKG, IL3, IL3RA, ITPR1, ITPR2, ITPR3, JUN, KRAS, LMNA, LMNB1, LMNB2, MAP2K1, MAP2K2, MAP3K14, MAP3K5, MAPK1, MAPK10, MAPK3, MAPK8, MAPK9, MCL1, NFKB1, NFKBIA, NGF, NRAS, NTRK1, PARP1, PARP2, PARP3, PARP4, PDPK1, PIDD1, PIK3CA, PIK3CB, PIK3CD, PIK3R1, PIK3R2, PIK3R3, PMAIP1, PRF1, PTPN13, RAF1, RELA, RIPK1, SPTA1, SPTAN1, TNF, TNFRSF10A, TNFRSF10B, TNFRSF10C, TNFRSF10D, TNFRSF1A, TNFSF10, TP53, TP53AIP1, TRADD, TRAF1, TRAF2, TUBA1A, TUBA1B, TUBA1C, TUBA3C, TUBA3D, TUBA3E, TUBA4A, TUBA8, TUBAL3, XIAP

Column: mmc4.xlsx-Table_S1-Unnamed_8
Caption: Supplementary material
Genes (101): AKT1, AKT2, AKT3, CASP8, CCL3, CCL4, CCL5, CD14, CD40, CD80, CD86, CHUK, CTSK, CXCL10, CXCL11, CXCL8, CXCL9, FADD, FOS, IFNA1, IFNA10, IFNA13, IFNA14, IFNA16, IFNA17, IFNA2, IFNA21, IFNA4, IFNA5, IFNA6, IFNA7, IFNA8, IFNAR1, IFNAR2, IFNB1, IKBKB, IKBKE, IKBKG, IL12A, IL12B, IL1B, IL6, IRAK1, IRAK4, IRF3, IRF5, IRF7, LBP, LY96, MAP2K1, MAP2K2, MAP2K3, MAP2K4, MAP2K6, MAP2K7, MAP3K7, MAP3K8, MAPK1, MAPK10, MAPK11, MAPK12, MAPK13, MAPK14, MAPK3, MAPK8, MAPK9, MYD88, NFKB1, NFKBIA, PIK3CA, PIK3CB, PIK3CD, PIK3CG, PIK3R1, PIK3R2, PIK3R3, PIK3R5, RAC1, RELA, RIPK1, SPP1, STAT1, TAB1, TAB2, TBK1, TICAM1, TICAM2, TIRAP, TLR1, TLR2, TLR3, TLR4, TLR5, TLR6, TLR7, TLR8, TLR9, TNF, TOLLIP, TRAF3, TRAF6

Column: mmc4.xlsx-Table_S1-Unnamed_9
Caption: Supplementary material
Genes (35): ADA, AICDA, AIRE, BLNK, BTK, CD19, CD3D, CD3E, CD4, CD40, CD40LG, CD79A, CD8A, CD8B, CIITA, DCLRE1C, ICOS, IGLL1, IKBKG, IL2RG, IL7R, JAK3, LCK, PTPRC, RAG1, RAG2, RFX5, RFXANK, RFXAP, TAP1, TAP2, TNFRSF13B, TNFRSF13C, UNG, ZAP70

Column: mmc4.xlsx-Table_S1-Unnamed_10
Caption: Supplementary material
Genes (62): BIRC2, BIRC3, CARD18, CARD6, CARD8, CARD9, CASP1, CASP5, CASP8, CCL11, CCL13, CCL2, CCL5, CCL7, CCL8, CHUK, CXCL1, CXCL2, CXCL8, ERBIN, HSP90AA1, HSP90AB1, HSP90B1, IKBKB, IKBKG, IL18, IL1B, IL6, MAP3K7, MAPK1, MAPK10, MAPK11, MAPK12, MAPK13, MAPK14, MAPK3, MAPK8, MAPK9, MEFV, NAIP, NFKB1, NFKBIA, NFKBIB, NLRC4, NLRP1, NLRP3, NOD1, NOD2, PSTPIP1, PYCARD, PYDC1, RELA, RIPK2, SUGT1, TAB1, TAB2, TAB3, TNF, TNFAIP3, TRAF6, TRIP6, XIAP

Column: mmc4.xlsx-Table_S1-Unnamed_11
Caption: Supplementary material
Genes (136): ARAF, BID, BRAF, CASP3, CD244, CD247, CD48, CHP2, CSF2, FAS, FASLG, FCER1G, FCGR3A, FCGR3B, FYN, GRB2, GZMB, HCST, HLA-A, HLA-B, HLA-C, HLA-E, HLA-G, HRAS, ICAM1, ICAM2, IFNA1, IFNA10, IFNA13, IFNA14, IFNA16, IFNA17, IFNA2, IFNA21, IFNA4, IFNA5, IFNA6, IFNA7, IFNA8, IFNAR1, IFNAR2, IFNB1, IFNG, IFNGR1, IFNGR2, ITGAL, ITGB2, KIR2DL1, KIR2DL2, KIR2DL3, KIR2DL4, KIR2DL5A, KIR2DS1, KIR2DS3, KIR2DS4, KIR2DS5, KIR3DL1, KIR3DL2, KLRC1, KLRC2, KLRC3, KLRD1, KLRK1, KRAS, LAT, LCK, LCP2, MAP2K1, MAP2K2, MAPK1, MAPK3, MICA, MICB, NCR1, NCR2, NCR3, NFAT5, NFATC1, NFATC2, NFATC3, NFATC4, NRAS, PAK1, PIK3CA, PIK3CB, PIK3CD, PIK3CG, PIK3R1, PIK3R2, PIK3R3, PIK3R5, PLCG1, PLCG2, PPP3CA, PPP3CB, PPP3CC, PPP3R1, PPP3R2, PRF1, PRKCA, PRKCB, PRKCG, PTK2B, PTPN11, PTPN6, RAC1, RAC2, RAC3, RAET1E, RAET1G, RAET1L, RAF1, SH2D1A, SH2D1B, SH3BP2, SHC1, SHC2, SHC3, SHC4, SOS1, SOS2, SYK, TNF, TNFRSF10A, TNFRSF10B, TNFRSF10C, TNFRSF10D, TNFSF10, TYROBP, ULBP1, ULBP2, ULBP3, VAV1, VAV2, VAV3, ZAP70

Column: mmc4.xlsx-Table_S1-Unnamed_12
Caption: Supplementary material
Genes (116): ACTB, ACTG1, ACTN1, ACTN2, ACTN3, ACTN4, AFDN, ARHGAP35, ARHGAP5, BCAR1, CD99, CDC42, CDH5, CLDN1, CLDN10, CLDN11, CLDN14, CLDN15, CLDN16, CLDN17, CLDN18, CLDN19, CLDN2, CLDN20, CLDN22, CLDN23, CLDN3, CLDN4, CLDN5, CLDN6, CLDN7, CLDN8, CLDN9, CTNNA1, CTNNA2, CTNNA3, CTNNB1, CTNND1, CXCL12, CXCR4, CYBA, CYBB, ESAM, EZR, F11R, GNAI1, GNAI2, GNAI3, ICAM1, ITGA4, ITGAL, ITGAM, ITGB1, ITGB2, ITK, JAM2, JAM3, MAPK11, MAPK12, MAPK13, MAPK14, MMP2, MMP9, MSN, MYL10, MYL11, MYL12A, MYL12B, MYL2, MYL5, MYL7, MYL9, NCF1, NCF2, NCF4, NOX1, NOX3, OCLN, PECAM1, PIK3CA, PIK3CB, PIK3CD, PIK3CG, PIK3R1, PIK3R2, PIK3R3, PIK3R5, PLCG1, PLCG2, PRKCA, PRKCB, PRKCG, PTK2, PTK2B, PTPN11, PXN, RAC1, RAC2, RAP1A, RAP1B, RAPGEF3, RAPGEF4, RASSF5, RHOA, RHOH, ROCK1, ROCK2, SIPA1, THY1, TXK, VASP, VAV1, VAV2, VAV3, VCAM1, VCL

Column: mmc4.xlsx-Table_S1-Unnamed_13
Caption: Supplementary material
Genes (48): AICDA, CCL25, CCL27, CCL28, CCR10, CCR9, CD28, CD40, CD40LG, CD80, CD86, CXCL12, CXCR4, HLA-DMA, HLA-DMB, HLA-DOA, HLA-DOB, HLA-DPA1, HLA-DPB1, HLA-DQA1, HLA-DQA2, HLA-DQB1, HLA-DRA, HLA-DRB1, HLA-DRB3, HLA-DRB4, HLA-DRB5, ICOS, ICOSLG, IL10, IL15, IL15RA, IL2, IL4, IL5, IL6, ITGA4, ITGB7, LTBR, MADCAM1, MAP3K14, PIGR, TGFB1, TNFRSF13B, TNFRSF13C, TNFRSF17, TNFSF13, TNFSF13B

Column: mmc4.xlsx-Table_S1-Unnamed_14
Caption: Supplementary material
Genes (87): ANPEP, CD14, CD19, CD1A, CD1B, CD1C, CD1D, CD1E, CD2, CD22, CD33, CD34, CD36, CD37, CD38, CD3D, CD3E, CD3G, CD4, CD44, CD5, CD55, CD59, CD7, CD8A, CD8B, CD9, CR1, CR2, CSF1, CSF1R, CSF2, CSF2RA, CSF3, CSF3R, DNTT, EPO, EPOR, FCER2, FCGR1A, FLT3, FLT3LG, GP1BA, GP1BB, GP5, GP9, GYPA, HLA-DRA, HLA-DRB1, HLA-DRB3, HLA-DRB4, HLA-DRB5, IL11, IL11RA, IL1A, IL1B, IL1R1, IL1R2, IL2RA, IL3, IL3RA, IL4, IL4R, IL5, IL5RA, IL6, IL6R, IL7, IL7R, IL9R, ITGA1, ITGA2, ITGA2B, ITGA3, ITGA4, ITGA5, ITGA6, ITGAM, ITGB3, KIT, KITLG, MME, MS4A1, TFRC, THPO, TNF, TPO

Column: mmc4.xlsx-Table_S1-Unnamed_15
Caption: Supplementary material
Genes (96): AKT1, AKT2, AKT3, AMPH, ARF6, ARPC1A, ARPC1B, ARPC2, ARPC3, ARPC4, ARPC5, ARPC5L, ASAP1, ASAP2, ASAP3, CDC42, CFL1, CFL2, CRK, CRKL, DNM1, DNM1L, DNM2, DNM3, DOCK2, FCGR1A, FCGR2A, FCGR2B, FCGR2C, FCGR3A, GAB2, GSN, HCK, INPP5D, LAT, LIMK1, LIMK2, LYN, MAP2K1, MAPK1, MAPK3, MARCKS, MARCKSL1, MYO10, NCF1, PAK1, PIK3CA, PIK3CB, PIK3CD, PIK3CG, PIK3R1, PIK3R2, PIK3R3, PIK3R5, PIKFYVE, PIP4K2B, PIP5K1A, PIP5K1B, PIP5K1C, PLA2G4A, PLA2G4B, PLA2G4D, PLA2G4E, PLA2G4F, PLA2G6, PLCG1, PLCG2, PLD1, PLD2, PLPP1, PLPP2, PLPP3, PRKCA, PRKCB, PRKCD, PRKCE, PRKCG, PTPRC, RAC1, RAC2, RAF1, RPS6KB1, RPS6KB2, SCIN, SPHK1, SPHK2, SYK, VASP, VAV1, VAV2, VAV3, WAS, WASF1, WASF2, WASF3, WASL

Column: mmc4.xlsx-Table_S1-Unnamed_16
Caption: Supplementary material
Genes (265): ACVR1, ACVR1B, ACVR2A, ACVR2B, ACVRL1, AMH, AMHR2, BMP2, BMP7, BMPR1A, BMPR1B, BMPR2, CCL1, CCL11, CCL13, CCL14, CCL15, CCL16, CCL17, CCL18, CCL19, CCL2, CCL20, CCL21, CCL22, CCL23, CCL24, CCL25, CCL26, CCL27, CCL28, CCL3, CCL3L1, CCL3L3, CCL4, CCL4L1, CCL4L2, CCL5, CCL7, CCL8, CCR1, CCR10, CCR2, CCR3, CCR4, CCR5, CCR6, CCR7, CCR8, CCR9, CD27, CD40, CD40LG, CD70, CLCF1, CNTF, CNTFR, CRLF2, CSF1, CSF1R, CSF2, CSF2RA, CSF2RB, CSF3, CSF3R, CTF1, CX3CL1, CX3CR1, CXCL1, CXCL10, CXCL11, CXCL12, CXCL13, CXCL14, CXCL16, CXCL2, CXCL3, CXCL5, CXCL6, CXCL8, CXCL9, CXCR1, CXCR2, CXCR3, CXCR4, CXCR5, CXCR6, EDA, EDA2R, EDAR, EGF, EGFR, EPO, EPOR, FAS, FASLG, FLT1, FLT3, FLT3LG, FLT4, GDF5, GH1, GH2, GHR, HGF, IFNA1, IFNA10, IFNA13, IFNA14, IFNA16, IFNA17, IFNA2, IFNA21, IFNA4, IFNA5, IFNA6, IFNA7, IFNA8, IFNAR1, IFNAR2, IFNB1, IFNE, IFNG, IFNGR1, IFNGR2, IFNK, IFNL1, IFNL2, IFNL3, IFNLR1, IFNW1, IL10, IL10RA, IL10RB, IL11, IL11RA, IL12A, IL12B, IL12RB1, IL12RB2, IL13, IL13RA1, IL15, IL15RA, IL17A, IL17B, IL17RA, IL17RB, IL18, IL18R1, IL18RAP, IL19, IL1A, IL1B, IL1R1, IL1R2, IL1RAP, IL2, IL20, IL20RA, IL20RB, IL21, IL21R, IL22, IL22RA1, IL22RA2, IL23A, IL23R, IL24, IL25, IL26, IL2RA, IL2RB, IL2RG, IL3, IL3RA, IL4, IL4R, IL5, IL5RA, IL6, IL6R, IL6ST, IL7, IL7R, IL9, IL9R, INHBA, INHBB, INHBC, INHBE, KDR, KIT, KITLG, LEP, LEPR, LIF, LIFR, LTA, LTB, LTBR, MET, MPL, NGFR, OSM, OSMR, PDGFA, PDGFB, PDGFC, PDGFRA, PDGFRB, PF4, PF4V1, PLEKHO2, PPBP, PRL, PRLR, RELT, TGFB1, TGFB2, TGFB3, TGFBR1, TGFBR2, TNF, TNFRSF10A, TNFRSF10B, TNFRSF10C, TNFRSF10D, TNFRSF11A, TNFRSF11B, TNFRSF12A, TNFRSF13B, TNFRSF13C, TNFRSF14, TNFRSF17, TNFRSF18, TNFRSF19, TNFRSF1A, TNFRSF1B, TNFRSF21, TNFRSF25, TNFRSF4, TNFRSF6B, TNFRSF8, TNFRSF9, TNFSF10, TNFSF11, TNFSF12, TNFSF13, TNFSF13B, TNFSF14, TNFSF15, TNFSF18, TNFSF4, TNFSF8, TNFSF9, TPO, TSLP, VEGFA, VEGFB, VEGFC, VEGFD, XCL1, XCL2, XCR1

Column: mmc4.xlsx-Table_S1-Unnamed_17
Caption: Supplementary material
Genes (189): ADCY1, ADCY2, ADCY3, ADCY4, ADCY5, ADCY6, ADCY7, ADCY8, ADCY9, AKT1, AKT2, AKT3, ARRB1, ARRB2, BCAR1, BRAF, CCL1, CCL11, CCL13, CCL14, CCL15, CCL16, CCL17, CCL18, CCL19, CCL2, CCL20, CCL21, CCL22, CCL23, CCL24, CCL25, CCL26, CCL27, CCL28, CCL3, CCL3L1, CCL3L3, CCL4, CCL4L1, CCL4L2, CCL5, CCL7, CCL8, CCR1, CCR10, CCR2, CCR3, CCR4, CCR5, CCR6, CCR7, CCR8, CCR9, CDC42, CHUK, CRK, CRKL, CSK, CX3CL1, CX3CR1, CXCL1, CXCL10, CXCL11, CXCL12, CXCL13, CXCL14, CXCL16, CXCL2, CXCL3, CXCL5, CXCL6, CXCL8, CXCL9, CXCR1, CXCR2, CXCR3, CXCR4, CXCR5, CXCR6, DOCK2, ELMO1, FGR, FOXO3, GNAI1, GNAI2, GNAI3, GNB1, GNB2, GNB3, GNB4, GNB5, GNG10, GNG11, GNG12, GNG13, GNG2, GNG3, GNG4, GNG5, GNG7, GNG8, GNGT1, GNGT2, GRB2, GRK1, GRK2, GRK3, GRK4, GRK5, GRK6, GRK7, GSK3A, GSK3B, HCK, HRAS, IKBKB, IKBKG, ITK, JAK2, JAK3, KRAS, LYN, MAP2K1, MAPK1, MAPK3, NCF1, NFKB1, NFKBIA, NFKBIB, NRAS, PAK1, PARD3, PF4, PF4V1, PIK3CA, PIK3CB, PIK3CD, PIK3CG, PIK3R1, PIK3R2, PIK3R3, PIK3R5, PLCB1, PLCB2, PLCB3, PLCB4, PPBP, PREX1, PRKACA, PRKACB, PRKACG, PRKCB, PRKCD, PRKCZ, PRKX, PTK2, PTK2B, PXN, RAC1, RAC2, RAF1, RAP1A, RAP1B, RASGRP2, RELA, RHOA, ROCK1, ROCK2, SHC1, SHC2, SHC3, SHC4, SOS1, SOS2, STAT1, STAT2, STAT3, STAT5B, TIAM1, TIAM2, VAV1, VAV2, VAV3, WAS, WASL, XCL1, XCL2, XCR1

Column: mmc4.xlsx-Table_S1-Unnamed_18
Caption: Supplementary material
Genes (74): AKT1, AKT2, AKT3, BCL10, BLNK, BTK, CARD11, CD19, CD22, CD72, CD79A, CD79B, CD81, CHP2, CHUK, CR2, DAPP1, FCGR2B, FOS, GRB2, GSK3B, HRAS, IFITM1, IKBKB, IKBKG, INPP5D, JUN, KRAS, LILRB3, LYN, MALT1, MAP2K1, MAP2K2, MAPK1, MAPK3, NFAT5, NFATC1, NFATC2, NFATC3, NFATC4, NFKB1, NFKBIA, NFKBIB, NFKBIE, NRAS, PIK3AP1, PIK3CA, PIK3CB, PIK3CD, PIK3CG, PIK3R1, PIK3R2, PIK3R3, PIK3R5, PLCG2, PPP3CA, PPP3CB, PPP3CC, PPP3R1, PPP3R2, PRKCB, PTPN6, RAC1, RAC2, RAC3, RAF1, RASGRP3, RELA, SOS1, SOS2, SYK, VAV1, VAV2, VAV3

Column: mmc4.xlsx-Table_S1-Unnamed_19
Caption: Supplementary material
Genes (52): CD28, CD40, CD40LG, CD80, CD86, CGA, CTLA4, FAS, FASLG, GZMB, HLA-A, HLA-B, HLA-C, HLA-DMA, HLA-DMB, HLA-DOA, HLA-DOB, HLA-DPA1, HLA-DPB1, HLA-DQA1, HLA-DQA2, HLA-DQB1, HLA-DRA, HLA-DRB1, HLA-DRB3, HLA-DRB4, HLA-DRB5, HLA-E, HLA-F, HLA-G, IFNA1, IFNA10, IFNA13, IFNA14, IFNA16, IFNA17, IFNA2, IFNA21, IFNA4, IFNA5, IFNA6, IFNA7, IFNA8, IL10, IL2, IL4, IL5, PRF1, TG, TPO, TSHB, TSHR

Column: mmc4.xlsx-Table_S1-Unnamed_20
Caption: Supplementary material
Genes (88): B2M, CALR, CANX, CD4, CD74, CD8A, CD8B, CIITA, CREB1, CTSB, CTSL, CTSS, HLA-A, HLA-B, HLA-C, HLA-DMA, HLA-DMB, HLA-DOA, HLA-DOB, HLA-DPA1, HLA-DPB1, HLA-DQA1, HLA-DQA2, HLA-DQB1, HLA-DRA, HLA-DRB1, HLA-DRB3, HLA-DRB4, HLA-DRB5, HLA-E, HLA-F, HLA-G, HSP90AA1, HSP90AB1, HSPA1A, HSPA1B, HSPA1L, HSPA2, HSPA4, HSPA5, HSPA6, HSPA8, IFI30, IFNA1, IFNA10, IFNA13, IFNA14, IFNA16, IFNA17, IFNA2, IFNA21, IFNA4, IFNA5, IFNA6, IFNA7, IFNA8, KIR2DL1, KIR2DL2, KIR2DL3, KIR2DL4, KIR2DL5A, KIR2DS1, KIR2DS3, KIR2DS4, KIR2DS5, KIR3DL1, KIR3DL2, KIR3DL3, KLRC1, KLRC2, KLRC3, KLRC4, KLRD1, LGMN, LTA, NFYA, NFYB, NFYC, PDIA3, PSME1, PSME2, PSME3, RFX5, RFXANK, RFXAP, TAP1, TAP2, TAPBP

Column: mmc4.xlsx-Table_S6-Table_S6_Comparison_of_the_expression_levels_of_glycolysis_pathway_genes_between_highly_glycolytic_tumors_and_lowly_glycolytic_tumors_Student_s_t_test
Caption: Supplementary material
Genes (67): ACSS1, ACSS2, ADH1A, ADH1B, ADH1C, ADH4, ADH5, ADH6, ADH7, ADPGK, AKR1A1, ALDH1A3, ALDH1B1, ALDH2, ALDH3A1, ALDH3A2, ALDH3B1, ALDH3B2, ALDH7A1, ALDH9A1, ALDOA, ALDOB, ALDOC, BPGM, DLAT, DLD, ENO1, ENO2, ENO3, FBP1, FBP2, G6PC1, G6PC2, G6PC3, GALM, GAPDH, GAPDHS, GCK, GPI, HK1, HK2, HK3, HKDC1, LDHA, LDHAL6A, LDHAL6B, LDHB, LDHC, MINPP1, PCK1, PCK2, PDHA1, PDHA2, PDHB, PFKL, PFKM, PFKP, PGAM1, PGAM2, PGAM4, PGK1, PGK2, PGM1, PGM2, PKLR, PKM, TPI1
